Paper: PMC10120442
Gene lists read by software from the paper's tables and supplementary files (Rummagene). Names were converted to human gene symbols, whatever the organism studied; row order is not kept.

Column: ZEPT_A_2197697_SM2071.docx-0-Prolonged_grief_disorder_DSM-5-TR_APA_2022
Caption: Supplemental Material  Click here for additional data file
Genes (6): C5 PLEKHM1 C6 C2 C7 C3

Column: ZEPT_A_2197697_SM2071.docx-0-Prolonged_grief_disorder_ICD-11_WHO_2018
Caption: Supplemental Material  Click here for additional data file
Genes (9): C9 C2 C5 C6 C7 PLEKHM1 C12orf57 C3 C4A
